Paper: PMC8657499
Gene lists read by software from the paper's tables and supplementary files (Rummagene). Names were converted to human gene symbols, whatever the organism studied; row order is not kept.

Column: ijms-22-12908.nxml--Target
Caption: identified by PharmMapper, tyrosine-protein kinase HCK and proto-oncogene tyrosine-protein kinase Src are ~60 kDa (**Table 1**)  Top 10 target candidates of Kae identified by PharmMapperPDE4DHCKCdk6PDE5AARESR1SRCKDRCCNA2NT5M
Genes (9): ESR1, PDE4D, NT5M, KDR, AR, PDE5A, SRC, HCK, CCNA2
